Gene lists read by software from the paper's tables and supplementary files (Rummagene). Names were converted to human gene symbols, whatever the organism studied; row order is not kept.

Genes (10): BUB1B, ESR1, PIK3R1, IL17A, IL6, STAT3, CCL5, MYC, TLR2, CCL2
Column: Table2.XLSX-Sheet1-Merged_dataset
Caption: Click here for additional data file

Genes (537): LUM, ADGRB1, C12orf75, HTRA1, TMEM140, THAP6, ODC1, DKK2, GLT8D2, CCDC146, PTPDC1, CCDC121, ZNF208, LRRC17, GK2, CCL21, BAIAP2, CASR, CCDC3, C11orf65, CRHBP, PIWIL4, ZNF594, SH3TC2, C4orf36, GPAM, HS3ST3A1, MXRA8, SENP8, TXNDC16, TMEM200A, SOCS2, FMOD, THNSL1, THBS4, AEBP1, CD2, NPTXR, SPINK4, PRELP, DIRAS3, CFAP263, CDHR3, MMRN1, IDS, CYP4B1, ZNF471, OGN, SLC2A12, PDCD4, NAAA, ISLR, PRRT2, C9orf85, CCDC102B, GDF10, XRN1, CRISPLD1, SCN4B, RLN2, KCNJ1, TAF1C, CTF1, ZEB1, CLTRN, FHL5, STK33, TRMT5, SLC22A9, VSTM4, RAPGEF4, PLCB1, DNAJC13, MDH1B, ANKRD36, TM6SF1, FAP, F3, ASPN, NDC80, ALDH5A1, CPT2, TXNIP, FBXO40, ANGPTL7, NAP1L2, TMEM182, FAM161A, SPATA6, RNASE4, PACRG, KLRD1, EPHX2, FXYD4, FAM216B, ZNF780A, NAP1L5, CCDC141, IMMP1L, THAP10, ZNF596, NPPA, FAM133A, P2RY14, ASPA, CPM, WDR31, BCL11B, PTPN3, ARRDC3, ENAM, DHX57, MESP1, LMOD1, OMD, HEMK2, IRAK1BP1, HTR2B, TSC22D3, LDOC1, PTPRN2, NOX4, BEX1, KCNS1, TSPAN8, SFRP4, BMP6, MNS1, LSMEM2, CENPA, PAPLN, TOP6BL, ENPP5, NME3, MAMDC2, DUSP19, SCN2B, PNMA8A, PPDPF, SLC16A9, RERGL, OMA1, ZMYND12, C16orf89, DBT, GABRB1, TUBE1, CYBRD1, NCBP1, HLF, SULF1, ATP6V1G2, MGARP, NACA2, SLC25A27, MEOX2, ESR1, DDIT4, PLD1, GTF3C5, NRK, CYP46A1, STAT4, PTGDR2, FBXL22, EIF5A2, APCDD1, FMO2, RHNO1, ZNF442, RABGAP1L, NTNG2, KLRB1, MTURN, PRMT7, TMEM100, FGF1, SPEF2, CPE, C14orf132, KLHDC9, LY75, HSPA2, MFAP4, DPT, PLEKHB1, RAPSN, IFT80, KIR2DL3, PLCB4, ADAMTS5, ZNF675, ADIPOQ, CCL24, NUP62CL, GHR, PLIN1, DSC1, ZNF540, PROS1, ST8SIA5, AGTR1, LIAT1, MAP2, SLC60A1, EFCAB13, PDE1A, COMP, COL8A1, SLC6A1, SLC24A3, CACNA2D1, PLXNC1, ZNF345, GPC3, DNMT3B, ABCD2, RP1, FIBIN, ZNF630, KIT, CCDC80, NUDT11, ANKRD44, PTPN20, PABPC4L, MBD3L2, SRBD1, ZNF501, ABCA6, LRRC34, MOXD1, HBD, ZNF3, C1QTNF7, TNFRSF10B, DHTKD1, GABPA, CCL5, IRF6, FZD7, CSF1R, CDKN1B, KATNAL1, FNDC1, TRIM29, NT5E, CTSO, CLK4, RNASE6, THAP9, ZNF704, LTBP3, NLRX1, PI16, CRY2, CFAP69, PLEKHA6, FBXL2, RBP4, ZNF441, PENK, C4orf46, NKAIN4, KCNN3, BBS10, JCHAIN, OLFML1, HMCN1, ANOS1, CLIC3, SCUBE2, MCM4, CCDC68, WDR48, TZMP1, PODN, KIF17, CXCR4, TTC9, CTTNBP2, BMP4, LPIN1, ZNF763, LIAS, GPR34, GK, HMGN2, CTSK, TSPAN7, MYRIP, ZNF827, HSD17B11, CES1, ADH1B, HOMER2, ZNF257, C5orf46, SYNPO2L, PCSK5, ULK2, TM7SF2, MAP6, WNT7A, INTU, MPHOSPH9, FBLN1, RPP30, RASL11B, SEZ6L, RALYL, QPCT, NLRC3, CFH, APOA1, IPO8, SLC16A4, SP4, COL22A1, PRTFDC1, PAX9, EHHADH, SUSD5, ZMAT1, ZNF658, SESN1, PDK4, NAPEPLD, SFRP1, CD3D, CHRDL1, PTPRR, SEMA4D, IFI44L, ENOX1, LMO3, NECAB1, PIK3R1, IL17D, BUB3, FAM13C, ARFGEF3, MEST, SELENOP, RXRG, FBLN2, C6, ABCG2, ZNF24, USP51, NFE2L1, FMO3, CARD16, UGT2B17, ZNF461, SMAP2, FAXDC2, SDSL, ABHD11, RBM43, MSS51, SOWAHA, BMP2, PLPPR4, UBE4B, CCR8, BMX, DHFR2, EPHA3, ZNF780B, FUT4, EIF2S3, TXLNB, CASTOR1, HELQ, GNG8, ROBO3, COPZ2, FREM1, KRT2, SMARCA2, NPR3, POMK, CTDSPL, PDGFD, IGFBP5, NME5, SYCE1, SNCA, MDK, MRPS25, OLFM1, ZBED8, ARHGAP32, GPR171, SCN3A, TNMD, TTC14, ZNF83, FOXO1, ITGA8, YPEL1, XG, MYOC, CCDC34, ZNF575, CNTN4, LTBP2, FAM161B, COL14A1, LMOD2, HMGB2, EEA1, TNNT1, HERC5, HSD17B8, EPB41L2, MFAP5, DHRS11, PCOLCE2, FRZB, GZMA, COL4A4, SLC40A1, DGAT2, CRYM, SMOC2, BTN3A1, ZFP37, ZNF678, CXCR2, MME, CCND1, KIR2DS1, BRCA1, SRSF6, TNNI3K, TMT1A, ZNF334, USP9Y, OGDHL, STAMBPL1, NPC1L1, PLSCR4, VAPB, SHISA2, RORA, CA3, CDO1, KCNA5, SNRK, KLHL13, P2RY13, SNCAIP, NAP1L3, ATXN7L1, TMEM209, HAPLN1, SCN7A, EXOSC3, ZNF233, APLP1, PHLDA1, RHOBTB1, IQGAP2, CD69, ACOT4, FBLN5, LRRK2, MLLT3, TMEM254, DDO, ZNF404, RGS7BP, SLC24A1, ZBTB16, CYS1, VSNL1, COL4A5, GAB3, CFAP61, SLC26A4, ECM2, NEGR1, SERPINI1, ANGPTL1, TMEM71, G2E3, IGFBP3, NHLRC3, TRIL, SEC16B, ANKRD36B, ZNF91, PCDH19, SPATA18, CCDC191, PCDHB5, CEP126, SHC4, LSP1, LOX, GZMH, FCHO2, PTGDR, PTPN21, RANBP3L, RASSF4, MATN2, SRRM5, AK5, C1QTNF2, SSMEM1, IL7R, SLITRK4, EFHC1, RGCC, SOCS4, MMP28, NFASC, LTC4S, FAT2, DOK6, PABPC5, ZNF84, C10orf71, CPA3, AZIN1, ZNF268, UNC80, TET1, ANKRD29, ALDH1A1, EBF1, PLEKHH2, CDK5, IGSF10
Column: Table1.XLSX-sva-up
Caption: Click here for additional data file

Genes (354): SH3BGRL3, RHOC, PCCB, KLRG2, GNPNAT1, APOH, PDE10A, NFKB2, ATP1B3, RHBDF2, CH25H, HCN4, CHAC2, KLHL40, MIDN, DRC9, FOSL1, LPCAT3, MYC, FAAH, CCDC91, ZFP57, CDKN2D, DDX39A, LAD1, TMT1B, MIA3, DPP3, ZDHHC9, TUBA1C, OVOL3, ZNF431, LDLR, SETDB2, YKT6, SLC7A5, CAMSAP3, FCGBP, ALDH16A1, ALKBH3, LIF, MAPK8IP3, UBXN6, ZNF81, FADS3, NGLY1, LTF, GNMT, SMARCA1, INTS5, IL17RB, HNRNPAB, EDN2, CHRDL2, FAM20C, BHLHE40, SLC39A7, KLHDC8B, DGKD, SPATS2, GPR87, TUBB6, TKT, PLA2G2A, SOCS3, ZNF579, PLEC, TIMP1, ZNF598, SLC22A4, ADAMTS9, MEDAG, EMILIN1, PDLIM4, ATF4, CREM, NAMPT, IL17A, CCR1, IQUB, SAFB2, TRIM25, ZBTB42, SAMSN1, LIPG, APOL2, TNR, S100A3, ETNPPL, RRAD, PCDHGA8, PDPN, RPLP2, NSG1, FBXO41, HSD3B7, MID1IP1, PPP1R14B, SLMAP, VASN, ADAMTSL5, PIGG, KLHL41, EVX1, ASRGL1, MARCKSL1, STAT3, TMEM220, DOHH, MAP2K1, SERPINA3, PMM2, MEF2D, CENPV, HIC1, SPHK1, RDH10, CRYAA, CD14, IZUMO1, RRP12, SNRPB, OSBPL10, RPS6KB2, KLHL25, KPNA2, PYCR1, SPATA2L, ZNF710, IER3, TOR1A, FBXO24, UHRF1, TUBB4B, SLCO4A1, FLNC, PRX, ADAM32, PTX3, C4orf54, KDM4C, TMEM165, CDC7, TRDN, CEACAM19, KCNK3, TP53I11, RAMP1, OCIAD2, TUBB, XIRP1, SAT1, AKIRIN1, CEBPE, CLCF1, C5AR1, BUB1B, TMSB4Y, SPPL2A, ULBP2, NGFR, SELE, FAM167B, TMEM143, PAOX, TUBB2B, E2F8, HUNK, CBX2, SPATA13, MYL7, GRB14, NR4A1, RAD9B, TMEM250, SLC25A19, GPR4, STRN, C10orf67, PCDH9, DACH2, DNAJA4, SLC30A4, CCL2, MICALL1, PLEKHO1, CAMKMT, SH3BP2, NR2F6, TEAD4, SLCO5A1, TUBB2A, IL36B, NOL6, TBC1D2, BSDC1, SERPINB1, CENPN, TAPT1, BYSL, TMEM190, SELENOS, NUDT4, N4BP2L2, IKBIP, HAS1, SEMA3F, AKR1C2, XRCC4, A4GALT, C1QTNF1, ARL4A, RARRES1, S100A9, SPC24, ANKRD13A, SLC25A25, ZNF276, LCN6, CCL8, CPA5, ADGRE5, CDCA2, TRNAU1AP, NME1, RIT2, UGCG, GTSE1, RNASE2, MYOT, CDC42EP3, HAUS2, CEMIP2, RELB, CHPF2, DYDC2, PLPP2, SLC26A2, PHKG2, G0S2, MAP3K9, ADAMTS1, ABRA, SLC5A6, LARP6, CDS1, MT-ND6, SEC61A1, P2RX5, C1orf105, S100A8, SMTNL2, PLAU, TLR2, TLCD1, ZNF865, ITGA5, SH3GL1, CNN1, LDHA, GFPT2, TRPM5, PES1, MYSM1, ITGA3, TREM1, ZHX2, CAB39L, RBM6, SERPINA1, IL33R, LTB4R, HINFP, KLHL17, PAFAH1B2, TMEM70, SBF1, SEMG1, MOG, TACR1, TRPV4, ITFG2, TFRC, MIIP, ENO1, LRRC14, SEMA4B, KANK2, MYH6, TOGARAM2, CLEC5A, ANGPT2, TSHR, FOXD1, MAFF, LMCD1, LDHC, SLC2A6, SLC4A2, TNFRSF11B, TEX29, PLIN2, XIRP2, ITPKA, IL6, STEAP3, P2RY2, TNFRSF1A, HS6ST1, APOBEC2, GALR2, GGT7, IL4, TRABD, ATP13A2, PCSK1, MTFP1, TNFAIP6, THBS1, CYP4Z1, FCN3, SLC37A4, TREML1, MRGPRF, NDUFS4, MCEMP1, PLP2, SERPINH1, NR4A2, BARD1, GNB3, TMEM158, VTI1A, TRIM47, SLC2A3, ICAM1, MELK, ELF3, JUNB, PNP, RNF141, KCNH4, VMP1, HMOX2, MACF1, S1PR3, ATP1A1, TAOK1, TNC, MAP3K20, THBD, RAVER1, CCL11, GPSM2
Column: Table1.XLSX-sva-down
Caption: Click here for additional data file

Genes (93): NRK, ZNF678, ZC3H12D, GSN, JCHAIN, SMOC2, FREM1, CFH, IFI44L, OGN, TSPAN8, PENK, KDM5D, P2RY13, ADIPOQ, RBM43, CNTN4, GDF10, ABCA6, LTC4S, NECAB1, LSMEM2, ARFGEF3, RNASE6, DDIT4, C14orf132, PODN, NDC80, CHRDL1, FBXO9, BMP4, SLC16A9, NPPB, PRELP, TMEM200A, ANKRD29, WDR18, PLIN1, COTL1, HTR2B, CCL5, NAP1L3, MFAP4, GPAM, MNS1, CCDC14, ARRDC3, MTURN, SFRP4, FAM161A, PCSK5, THBS4, FRZB, RERGL, IRF6, SPATA18, TNMD, XG, C1QTNF2, NPPA, TSC22D3, MME, RPS4Y1, TNNI1, SEZ6L, CRISPLD1, C16orf89, OMD, FAXDC2, COL8A1, ZBED8, PPFIA4, LRP6, CYS1, ZNF208, ASPN, USP9Y, PDK4, FBLN2, EIF1AY, DGKE, PHLDA1, SCN3A, FNDC1, FOXO1, CA3, SCN2B, C1QTNF7, PLXNC1, C11orf65, OGDHL, PCDH19, LTBP2
Column: Table1.XLSX-RRA_1_5-up
Caption: Click here for additional data file

Genes (73): CENPV, CHMP4B, SEMA4B, PCDHGA8, ZBTB42, FAM167B, SETDB2, TAPT1, SERPINA3, CENPN, TUBB2B, SLC2A3, SELENOO, DRC9, TMSB4Y, MYH6, CCL8, XRCC4, LTF, SOCS3, KLHL25, CCL11, NUDT4, FCN3, S100A3, CHI3L1, ADAMTS9, FOXD1, LMCD1, RARRES1, SERPINA1, CHAC2, ERFE, PDLIM4, LIPG, PNP, SELE, VMP1, MELK, BHLHE40, RDH10, PTX3, KDM4C, SEMG1, ETNPPL, CCL2, SERPINB1, CDC7, TMEM158, PCSK1, NAMPT, MYOT, PLA2G2A, SLC22A4, ATP1B3, ZFP57, PLPP2, S100A8, FOSL1, CNN1, UGCG, NGLY1, C4orf54, IL6, CDCA2, PPP1R14B, FCGBP, SLC2A6, DHRS7C, IL17RB, PLP2, LIF, ZNF865
Column: Table1.XLSX-RRA_1_5-down
Caption: Click here for additional data file

Paper: PMC9133742
